Paper: PMC7862392
Source: Rummagene, which extracts columns of genes from supplementary tables. Genes are given as human symbols even where the study used another organism, and not in the table's order.

Column: 41419_2021_3419_MOESM1_ESM.docx-0-GeneName
Caption: diagnosis of muscle diseases and the discovery of developmental genes. For instance, insulin-like growth factor-**1**  Supplementary information
Genes (36): HOMER1, OXCT1, ADGRF5, TXNRD1, ATRX, COP1, SMAD1, EPRS1, RILPL1, LRP6, MYO9A, LMO7, PRPF39, TMED5, TBC1D9, UBR2, WRN, CDC27, SATB1, MTERF3, AIDA, PHKB, ALKBH8, MYLK2, SMG6, MIB1, USP13, ZNF609, RTN4, NFIX, TPST1, FOXN3, GSPT1, STK24, ARPP21, LAMA2
